Gene lists read by software from the paper's tables and supplementary files (Rummagene). Names were converted to human gene symbols, whatever the organism studied; row order is not kept.

Genes (75): PRR5L, PMAIP1, FGFBP1, ARRDC4, SERPINB9, NCR3LG1, LYPD5, TFRC, DSG3, ID3, HES5, GADD45A, SERPINA3, KRT5, FBLN7, HES1, CCND1, CERS1, HEY1, PDZD2, ACTBL2, KCNK5, MYEOV, ADAMTSL4, INHBB, RAB11FIP1, MYCL, LURAP1L, OLFM4, IGFBP3, CXCL2, RHOV, HEYL, IL20RA, KCNG1, PAPPA, YPEL2, KRT6C, SCD5, IL12A, LAMA4, FAT2, P2RY6, MMP7, ANKRD1, JAG1, NRARP, HES4, CDK5R1, KRT6A, TGFB2, IFFO2, SNAI1, PLK2, PI3, CYP1B1, HEY2, SAT1, MT1X, FLT1, MYC, XK, STARD4, E2F2, DUSP5, KRT6B, IER3, ENC1, ZNF469, JPH2, KRT75, BMP6, ZNF750, CPNE7, HES2
Column: 44321_2024_161_MOESM1_ESM.docx-0-Genes

Paper: PMC11628624
